Source: Rummagene, which extracts columns of genes from supplementary tables. Genes are given as human symbols even where the study used another organism, and not in the table's order.

Genes (1719): ABCA1, ABCF1, ABHD16A, ABHD17A, ABHD3, ABI1, ABRACL, ACAA1, ACADVL, ACAP1, ACAP2, ACAT1, ACLY, ACSL4, ACSL5, ACTB, ACTG1, ACTN1, ACTN4, ACTR2, ACTR3, ACTR8, ADAM10, ADAR, ADCY7, ADD1, ADD3, ADIPOR1, ADSL, ADSS2, AFTPH, AGO4, AGTPBP1, AHNAK, AHSA1, AIF1, AIM2, AIMP1, AKAP13, AKNA, AKR1A1, AKR1B1, ALCAM, ALDH2, ALDH3A2, AMFR, ANAPC11, ANKRD11, ANKRD13A, ANKRD44, ANO6, ANP32A, ANP32B, ANP32E, ANXA1, ANXA11, ANXA2, ANXA4, ANXA5, ANXA6, ANXA7, AOAH, AP1B1, AP1S2, AP2A2, AP2S1, AP3S1, APAF1, APBB1IP, APEX1, APLP2, APOBEC3G, APOBEC3H, APOBR, APOL2, APP, APRT, ARAP1, ARAP2, ARF5, ARF6, ARHGAP15, ARHGAP26, ARHGAP27, ARHGAP30, ARHGAP5, ARHGAP9, ARHGDIA, ARHGEF1, ARHGEF3, ARID1A, ARID5B, ARL4C, ARL5B, ARL8B, ARPC2, ARPC3, ARPC5, ARPC5L, ARRB2, ASAH1, ASAP1, ATAD1, ATAD2, ATG3, ATM, ATOX1, ATP13A3, ATP1A1, ATP1B3, ATP2A3, ATP2B1, ATP2B4, ATP5F1A, ATP5F1C, ATP5F1D, ATP5IF1, ATP5MC1, ATP5MC2, ATP5MC3, ATP5ME, ATP5MJ, ATP5MK, ATP5PD, ATP5PF, ATP5PO, ATP6AP2, ATP6V0A1, ATP6V0B, ATP6V1B2, ATP6V1H, ATP8B2, ATXN1, AZIN1, B2M, BACH1, BACH2, BANF1, BANK1, BASP1, BAX, BCL10, BCL2, BCL2A1, BCL2L2-PABPN1, BCL6, BCLAF1, BHLHE40, BICD2, BICDL1, BID, BIN1, BIN2, BIRC2, BLK, BLOC1S2, BLVRA, BLVRB, BNIP2, BRD2, BRD7, BRI3, BSG, BST2, BTF3, BTG1, BTG2, BUB3, BZW1, BZW2, C1QBP, C1orf162, C5AR1, C9orf72, CA6, CACYBP, CALCOCO2, CALM1, CALM2, CALM3, CALR, CAMK4, CAMP, CANX, CAP1, CAPG, CAPN2, CAPRIN1, CAPZA1, CAPZA2, CAPZB, CARHSP1, CASP1, CASP12, CASP4, CAST, CAT, CBL, CBLB, CBX3, CBX6, CCDC12, CCDC50, CCDC6, CCDC69, CCDC82, CCDC88A, CCL4L1, CCND3, CCNG1, CCNG2, CCNH, CCNL1, CCPG1, CCSER2, CCT2, CCT4, CCT5, CCT8, CD151, CD164, CD19, CD2, CD22, CD37, CD38, CD3D, CD3E, CD3G, CD44, CD46, CD47, CD48, CD52, CD53, CD58, CD63, CD69, CD74, CD79A, CD79B, CD81, CD83, CD84, CDC123, CDC14A, CDC42, CDC42EP3, CDC42SE1, CDC42SE2, CDK2AP1, CDKN1A, CDKN1B, CDKN2D, CDV3, CEMIP2, CENPF, CEP170, CEP350, CEPT1, CERT1, CFD, CFDP1, CFL1, CFP, CHD1, CHD3, CHD7, CHD9, CHMP2A, CHMP5, CHP1, CIAO2B, CIRBP, CITED2, CKLF, CLEC2B, CLEC2D, CLIC1, CLINT1, CLIP1, CLPTM1L, CLTA, CLTB, CLTC, CMC1, CMIP, CMTM3, CMTM6, CMTM7, CNDP2, CNIH1, CNIH4, CNN2, CNOT8, CNPY3, CNST, COA1, COMMD4, COMT, COPB2, COPE, COPS6, COPZ1, CORO1A, CORO1B, COTL1, COX17, COX20, COX4I1, COX5A, COX6B1, COX6C, COX7A1, COX7B, COX8A, COXFA4, CPD, CPEB4, CPNE3, CREG1, CREM, CS, CSDE1, CSGALNACT2, CSK, CSNK1A1, CSNK1G3, CSNK2A1, CSNK2B, CST3, CST7, CSTA, CSTB, CTBS, CTDNEP1, CTDSP1, CTSA, CTSB, CTSC, CTSD, CTSH, CTSS, CTSW, CUTA, CUX1, CWC15, CXCR4, CXCR5, CYB5A, CYB5R4, CYBA, CYBB, CYC1, CYFIP2, CYLD, CYRIB, CYTH1, CYTIP, DAAM1, DARS1, DBI, DBNL, DCTN3, DCXR, DDIT3, DDIT4, DDRGK1, DDT, DDX17, DDX21, DDX39A, DDX3X, DDX3Y, DDX46, DDX5, DDX60L, DEDD2, DEGS1, DEK, DENND4A, DERL1, DGAT1, DGKA, DGKD, DGKZ, DHDDS, DHRS7, DHX9, DIAPH1, DIAPH2, DLG1, DMAC1, DMXL2, DNAJA1, DNAJC1, DNAJC25, DNAJC9, DNASE1L1, DNMT1, DOCK11, DOCK2, DOCK8, DOK2, DPEP2, DPH3, DPM3, DPP4, DPYSL2, DRAP1, DST, DSTN, DUSP22, DUSP23, DUSP6, DYNC1I2, DYNC1LI1, DYNLL1, DYNLRB1, DYRK2, E2F3, EAF2, ECHDC1, ECHS1, EED, EEF1A1, EEF1B2, EEF1G, EFCC1, EFR3A, EGR1, EIF1B, EIF2AK3, EIF2AK4, EIF2S2, EIF3A, EIF3E, EIF3F, EIF3G, EIF3H, EIF3K, EIF3L, EIF3M, EIF4A1, EIF4B, EIF4EBP1, EIF4G2, EIF4G3, EIF4H, EIF5, ELF1, ELF4, ELL2, ELOB, ELOC, EMD, EML4, EMP3, ENY2, EPB41, EPN1, EPRS1, EPS15, ERAP1, ERCC1, ERGIC3, ERH, ERN1, ERO1A, ERO1B, ERP44, ESCO1, ESD, ESYT1, ESYT2, ETFB, ETS1, ETS2, ETV3, EVI2B, EVL, EXOC1, EZH2, EZR, FAH, FAIM, FAM107B, FAM120A, FAM3C, FAM53B, FAR1, FAS, FBL, FBXW11, FBXW7, FCGR2A, FCGRT, FCHO2, FCHSD2, FCRLA, FERMT3, FGD2, FGFR1OP2, FGL2, FGR, FIBP, FIS1, FKBP2, FKBP4, FKBP5, FKBP8, FLNA, FLOT1, FLOT2, FLT3LG, FMNL1, FNBP1, FNDC3B, FNTB, FOS, FOSB, FOSL2, FOXJ3, FOXN2, FOXO3, FRG1, FTH1, FTL, FUCA1, FUOM, FURIN, FYB1, FYN, G6PD, GADD45B, GALNT7, GAPDH, GCC2, GDI1, GDI2, GGA2, GHITM, GIMAP6, GIMAP7, GIMAP8, GLA, GLB1, GLCCI1, GLIPR1, GLIPR2, GLRX, GLRX3, GLTP, GMFG, GNA13, GNAS, GNB1, GNB2, GNG5, GNLY, GNPTAB, GNS, GOLGB1, GOLIM4, GPAA1, GPCPD1, GPR174, GPR183, GPR65, GPRIN3, GPSM3, GPX4, GRAMD1A, GRB2, GRHPR, GRINA, GRK2, GRN, GSPT1, GSTK1, GSTP1, GTF2A2, GTF2F2, GTF2H5, GTF2I, GTF3A, GTF3C1, GUK1, GZF1, GZMB, GZMH, GZMM, H1-3, H1-4, H2AC20, H2AJ, H2AZ1, H2AZ2, HADHA, HADHB, HCK, HCLS1, HCST, HDAC2, HDAC7, HDLBP, HEBP2, HERC1, HERPUD1, HEXB, HHEX, HIF1A, HINT1, HIP1R, HIPK3, HIVEP1, HIVEP2, HK1, HLA-DQA1, HMGA1, HMGB1, HMGN3, HMOX2, HNRNPA2B1, HNRNPA3, HNRNPAB, HNRNPC, HNRNPF, HNRNPH2, HNRNPK, HNRNPL, HNRNPM, HNRNPR, HNRNPU, HOOK3, HOPX, HP1BP3, HPS5, HSBP1, HSD17B10, HSD17B11, HSP90AB1, HSP90B1, HSPA4, HSPA5, HSPA8, HSPD1, HSPE1, HSPH1, HTATSF1, HVCN1, HYPK, IAH1, IBTK, ICAM2, ICAM3, ICOS, ID2, ID3, IDH2, IDH3G, IER2, IFI16, IFI27L2, IFI30, IFI35, IFNAR1, IFNGR1, IFT57, IGF2R, IGFLR1, IK, IKZF3, IL10RA, IL16, IL1B, IL2RB, IL4R, IL6ST, IL7R, IMPDH2, INKA1, INPP4B, INSIG1, IQGAP1, IQGAP2, IQSEC1, IRAG2, IRF1, IRF2, IRF8, ISCA1, ISCU, ISG20, ITCH, ITGA4, ITGA6, ITGAD, ITGAE, ITGAL, ITGAM, ITGB1, ITGB2, ITGB7, ITK, ITM2A, ITM2B, ITPR2, ITPRID2, ITSN2, IVNS1ABP, IWS1, JADE2, JAK1, JAK2, JAML, JARID2, JMJD1C, JPT1, JUNB, KAT6B, KCNA3, KCNAB2, KDELR1, KDELR2, KDM2B, KDM4B, KDM5A, KDM7A, KIAA0040, KIDINS220, KIF20B, KIF2A, KIF5B, KLF10, KLF11, KLF3, KLF4, KLF6, KLHL2, KLRB1, KLRK1, KMT2C, KMT2D, KRT10, KRTCAP2, KTN1, LACTB, LAIR1, LAMP1, LAMTOR1, LAMTOR2, LAMTOR4, LAP3, LAPTM4A, LAPTM5, LASP1, LBH, LBR, LCK, LCP1, LDHA, LDHB, LEF1, LFNG, LGALS1, LGALS3, LGALS3BP, LIMD2, LIMS1, LIPA, LITAF, LMAN2, LMBRD1, LMO2, LMTK2, LNPEP, LPAR6, LPGAT1, LPXN, LRRC8C, LRRFIP2, LRRK2, LSM10, LSM2, LSM3, LSM7, LSP1, LST1, LTA4H, LTB, LUC7L3, LYAR, LYN, LYST, LYZ, MACF1, MACROH2A1, MADD, MAFG, MALT1, MANF, MAP1LC3B, MAP2K1, MAP2K3, MAP3K1, MAP3K8, MAP4, MAP4K1, MAP4K4, MAPK14, MAPK8IP3, MAPKAPK2, MAPKAPK3, MAPRE2, MARCKS, MAT2A, MAT2B, MAX, MBD2, MBD3, MBNL1, MCL1, MCTS1, MDH1, MDH2, MDM2, ME2, MED13L, MED19, MEF2A, MEF2C, MESD, METTL21A, MFNG, MFSD1, MGAT1, MGST2, MGST3, MID1IP1, MIF, MKNK2, MLF2, MLX, MMD, MNDA, MOB2, MORF4L1, MPZL1, MRFAP1, MRPL13, MRPL23, MRPL37, MRPL41, MRPL51, MRPS33, MRPS34, MRTO4, MS4A1, MSN, MT-ATP6, MT-ATP8, MT-CO1, MT-CO2, MT-CO3, MT-CYB, MT-ND1, MT-ND2, MT-ND3, MT-ND4, MT-ND4L, MT-ND5, MT-ND6, MT1M, MTCH1, MTCH2, MTDH, MTPN, MTSS1, MVB12A, MVP, MX2, MYADM, MYC, MYCBP2, MYDGF, MYH9, MYL12A, MYL12B, MYL6, MYLIP, MYO1F, MYO1G, MYO6, MYO9B, MZT2B, NAA10, NAA15, NAA38, NAAA, NABP1, NADK, NAGK, NAMPT, NANS, NAPA, NARF, NARS1, NBEAL1, NBN, NCBP2, NCF1, NCF2, NCF4, NCKAP1L, NCOA3, NCOA4, NCOA7, NCOR1, NCSTN, NDFIP1, NDRG1, NDUFA12, NDUFA2, NDUFA8, NDUFAB1, NDUFAF3, NDUFB2, NDUFB4, NDUFB6, NDUFB8, NDUFB9, NDUFC2, NDUFS2, NDUFS3, NDUFS6, NDUFS7, NDUFS8, NDUFV1, NDUFV3, NEDD8, NEDD9, NFE2L2, NFIL3, NFKB1, NFKBIA, NFKBID, NFKBIZ, NGLY1, NHERF1, NIN, NINJ1, NISCH, NKG7, NME1, NMRAL1, NONO, NOP53, NOP58, NOSIP, NPM3, NR3C1, NR4A1, NR4A2, NRIP1, NSA2, NSD3, NT5C, NT5C2, NT5C3A, NUB1, NUCB1, NUCB2, NUCKS1, NUCLEOLIN, NUDC, NUDT3, NUDT4, OAZ1, ODC1, OGA, OGDH, OGFRL1, OPTN, ORAI1, OS9, OSBPL11, OSBPL8, OSBPL9, OSGIN2, OST4, OSTM1, OTUD5, OXR1, OXSR1, P4HB, PABPC1, PAFAH1B3, PAIP2, PAK1IP1, PAK2, PARP1, PARP4, PARP8, PBXIP1, PCDHGC5, PCED1B, PCNA, PCNX1, PDCD10, PDCD2, PDCD4, PDCD5, PDE3B, PDE4A, PDE4B, PDGFRA, PDHB, PDIA3, PDIA6, PDLIM2, PDLIM5, PEBP1, PECAM1, PET100, PFDN2, PFDN4, PFDN5, PFDN6, PFKL, PFN1, PGD, PGK1, PHC2, PHF3, PHPT1, PHTF2, PIBF1, PICALM, PIGS, PIGY, PIK3AP1, PIK3CG, PIK3R1, PIKFYVE, PIN1, PIP4K2A, PKN1, PLAAT3, PLAAT4, PLAC8, PLBD1, PLCB2, PLD3, PLEC, PLEK, PLEKHA1, PLEKHA2, PLEKHF2, PLEKHM2, PLEKHO1, PLIN2, PLP2, PLXNB2, PLXNC1, PMVK, PNPLA6, PNRC1, POLD1, POLR1D, POLR2A, POLR2G, POMP, POU2F2, PPA1, PPDPF, PPIA, PPIB, PPIL3, PPM1G, PPM1M, PPP1CB, PPP1CC, PPP1R10, PPP1R12A, PPP1R15A, PPP1R18, PPP1R9B, PPP2R5E, PPP3CA, PPP3R1, PPP6R1, PPT1, PRCP, PRDM1, PRDM2, PRDX3, PRDX5, PRDX6, PREX1, PRKACA, PRKACB, PRKAG2, PRKCSH, PRKD3, PRNP, PRPF40A, PRPF8, PRR13, PRRC2C, PSAP, PSIP1, PSMA1, PSMA2, PSMA3, PSMA4, PSMA5, PSMA6, PSMA7, PSMB1, PSMB2, PSMB3, PSMB4, PSMB5, PSMB6, PSMB8, PSMB9, PSMC3, PSMC5, PSMD14, PSMD2, PSMD8, PSME1, PSME2, PSTPIP1, PTEN, PTGER4, PTGES3, PTGS2, PTK2B, PTP4A1, PTP4A2, PTPA, PTPMT1, PTPN12, PTPN22, PTPN4, PTPN6, PTPN9, PTPRA, PTPRC, PTPRCAP, PTPRJ, PTRHD1, PTTG1IP, PXK, PYCARD, PYHIN1, RAB10, RAB11A, RAB24, RAB27A, RAB2A, RAB37, RAB5C, RAB6A, RAB7A, RAB8A, RABAC1, RACK1, RAD21, RAD23B, RALA, RALGPS2, RAN, RAP1A, RAP1B, RAP1GDS1, RAPGEF2, RARA, RASGEF1B, RASGRP1, RASGRP2, RASSF5, RB1, RBBP6, RBIS, RBM39, RBPJ, RC3H1, RCAN3, RCC2, RCSD1, RDH5, REEP5, REL, RELL1, REPIN1, RER1, RERE, REV3L, REXO2, RFLNB, RGL2, RGS1, RGS10, RGS19, RGS2, RGS9, RHOA, RHOC, RHOG, RIOK3, RIPOR2, RNASE4, RNASE6, RNASEH2B, RNASET2, RNF11, RNF114, RNF13, RNF130, RNF167, RNF2, RNF7, RNH1, RNMT, RNPEPL1, ROGDI, ROMO1, RP2, RP9, RPA3, RPL10, RPL10A, RPL11, RPL12, RPL13A, RPL15, RPL18, RPL19, RPL22, RPL22L1, RPL23, RPL23A, RPL24, RPL27, RPL27A, RPL28, RPL29, RPL3, RPL32, RPL35, RPL4, RPL6, RPL7, RPL7A, RPL8, RPL9, RPLP0, RPLP1, RPLP2, RPN1, RPS10, RPS11, RPS12, RPS13, RPS14, RPS15, RPS16, RPS17, RPS18, RPS19BP1, RPS2, RPS20, RPS21, RPS23, RPS24, RPS26, RPS27A, RPS27L, RPS28, RPS29, RPS3, RPS4X, RPS4Y1, RPS4Y2, RPS5, RPS6, RPS6KA1, RPS7, RPSA, RRAS, RRAS2, RRBP1, RRM1, RSL24D1, RSRC2, RTF1, RTF2, RTN3, RTN4, RTRAF, RUFY3, RUNX1, RUNX3, RWDD1, S100A10, S100A11, S100A4, S100A6, S1PR1, SAMD9, SAMD9L, SAMHD1, SAMSN1, SAP18, SARAF, SASH3, SAT1, SATB1, SCAMP2, SCAND1, SCARB2, SCML4, SCN2A, SCP2, SDCBP, SDCCAG8, SDHB, SEC11A, SEC11C, SEC14L1, SEC24B, SEC31A, SEC61B, SELENOH, SELENOS, SELL, SEMA4D, SENP7, SERBP1, SERINC1, SERINC3, SERP1, SERPINA1, SERPINB1, SERPINB9, SERTAD1, SERTAD2, SERTAD3, SETX, SF3B1, SF3B6, SFPQ, SFT2D1, SGK1, SGK3, SH2B3, SH3BGRL, SH3BGRL3, SH3BP1, SH3BP5, SH3GLB1, SH3KBP1, SHOC2, SIGIRR, SIRPG, SIVA1, SKAP2, SKIC3, SKP1, SLC11A1, SLC15A3, SLC16A3, SLC25A3, SLC25A37, SLC25A4, SLC25A5, SLC25A6, SLC2A3, SLC35H1, SLC39A3, SLC44A2, SLC4A7, SLC9A9, SLCO3A1, SLFN5, SLIRP, SLK, SMAP2, SMARCA2, SMARCA4, SMARCA5, SMARCC1, SMARCE1, SMC3, SMC4, SMC6, SMCHD1, SMCO4, SMDT1, SMIM14, SMIM3, SNAP23, SND1, SNN, SNRK, SNRNP200, SNRPB, SNRPB2, SNRPD2, SNRPD3, SNRPE, SNU13, SNX2, SNX29, SNX3, SNX5, SNX9, SOCS1, SOD2, SORL1, SOS1, SOS2, SP100, SP110, SPAG9, SPCS1, SPCS2, SPCS3, SPG21, SPI1, SPOCK2, SPTAN1, SPTBN1, SPTLC2, SQSTM1, SREBF2, SRGN, SRI, SRP9, SRPK2, SRRM1, SRSF3, SRSF9, SS18L2, SSBP1, SSR1, SSR2, SSR4, ST8SIA4, STAG2, STAT1, STAT3, STAT6, STIM2, STK17A, STK24, STK26, STK38, STK39, STMN1, STN1, STT3B, STX7, STXBP2, SUB1, SUCLG1, SUCO, SUMO1, SUMO2, SUPT16H, SUPT4H1, SURF4, SUSD6, SWAP70, SYF2, SYK, SYNCRIP, SYNE1, SYNE2, SYNGR2, SYNJ1, SYNJ2BP, SYPL1, SYTL2, TAB2, TACC3, TAF10, TAGAP, TAGLN2, TALDO1, TAOK3, TASOR, TAX1BP1, TAX1BP3, TBC1D1, TBC1D24, TBC1D9, TBK1, TCEA1, TCF3, TCF4, TCF7, TCIRG1, TCP1, TECR, TENT5A, TENT5C, TERF2IP, TES, TESC, TET2, TGFB1, TGFBR3, TGIF2, TGOLN2, THRAP3, TIMM13, TIMM8A, TIMP1, TIPARP, TKT, TLE3, TLE4, TLK1, TLN1, TM9SF2, TM9SF3, TM9SF4, TMBIM4, TMBIM6, TMCO1, TMED10, TMED2, TMED9, TMEM107, TMEM109, TMEM120A, TMEM131, TMEM147, TMEM14B, TMEM154, TMEM167A, TMEM179B, TMEM205, TMEM238, TMEM243, TMEM248, TMEM258, TMEM50A, TMEM59, TMEM9B, TMOD3, TMPO, TNFAIP3, TNFAIP8, TNFRSF14, TNFRSF25, TNFSF13, TNFSF13B, TNFSF8, TNIK, TOB1, TOM1, TOP1, TOP2B, TPD52L2, TPM3, TPM4, TPR, TPT1, TRA2A, TRA2B, TRABD, TRAF3IP3, TRAM1, TRAPPC1, TRAPPC10, TRAPPC3, TRERF1, TRIB1, TRIB2, TRIM22, TRIM38, TRIM5, TRIR, TRMT112, TRPS1, TRPV2, TSC22D3, TSPAN14, TSPAN3, TSPAN32, TSPAN33, TSPO, TTC3, TTC39C, TTC7A, TUBA1A, TUBA1B, TUBA4A, TUBB, TUBB4B, TUFM, TUT7, TWF2, TXK, TXN, TXNIP, TXNRD1, TYMP, TYROBP, UBA1, UBA52, UBA7, UBB, UBC, UBE2A, UBE2D3, UBE2J1, UBE2L3, UBE2R2, UBE2S, UBL3, UBN1, UBR2, UBTF, UBXN1, UBXN4, UCHL3, UCP2, UFC1, UHMK1, UHRF2, UNC93B1, UPF2, UPF3A, UQCRB, UQCRC1, UQCRH, USF2, USP3, USP48, USP8, UTRN, UVRAG, VAMP3, VAMP5, VAMP8, VASP, VAT1, VAV3, VBP1, VCAN, VCL, VCP, VDAC1, VDAC2, VIM, VMA21, VOPP1, VPS13C, VPS26A, VPS28, VPS29, VPS35, VPS36, VPS4B, WARS1, WAS, WASF2, WASHC3, WBP2, WDFY4, WDR1, WDR83OS, WIPF1, WNK1, WTAP, XRCC5, XRCC6, XRN2, YJEFN3, YPEL3, YPEL5, YTHDF3, YWHAB, YWHAE, YWHAG, YWHAH, YWHAZ, ZAP70, ZBTB1, ZBTB10, ZBTB18, ZBTB38, ZBTB43, ZC3H13, ZDHHC20, ZDHHC3, ZDHHC7, ZEB2, ZFC3H1, ZFP36, ZFP36L1, ZFP36L2, ZFYVE16, ZNF106, ZNF267, ZNF292, ZNF318, ZNF331, ZNF395, ZNF445, ZNF703, ZNF706, ZYX
Column: 42003_2022_4216_MOESM7_ESM.xlsx-RNA-feature
Caption: Supplementary Data 5

Genes (1816): AARS1, ABCF1, ABHD17A, ABI1, ABLIM1, ABRACL, ACAP2, ACAT1, ACBD6, ACLY, ACO2, ACOT13, ACP5, ACSL4, ACTB, ACTG1, ACTL6A, ACTN1, ACTN4, ACTR2, ACTR3, ADAR, ADCY7, ADD3, ADORA2A, ADSS2, AEBP2, AFTPH, AHCTF1, AHI1, AHNAK, AHSA1, AIM2, AKAP11, AKAP5, AKAP9, AKIP1, AKR1A1, ALDH2, ALYREF, AMFR, ANAPC11, ANAPC13, ANAPC15, ANKRD10, ANKRD13A, ANKRD44, ANO6, ANP32A, ANP32B, ANP32E, ANXA1, ANXA11, ANXA2, ANXA5, ANXA6, ANXA7, AP1B1, AP1S2, AP2S1, AP3S1, APAF1, APBB1IP, APEX1, APLP2, APOBEC3G, APOBEC3H, APOL2, APOL6, APP, ARAP2, ARCN1, ARF5, ARF6, ARFGEF1, ARHGAP27, ARHGAP5, ARHGAP9, ARHGDIA, ARHGEF1, ARHGEF2, ARHGEF3, ARID4A, ARID4B, ARID5B, ARK2N, ARPC2, ARPC3, ARPC5, ARPC5L, ARPP19, ARRB2, ASAP1, ASXL1, ATAD2, ATAD2B, ATE1, ATG3, ATL2, ATM, ATOSA, ATOX1, ATP10D, ATP13A3, ATP1A1, ATP1B3, ATP2A3, ATP2B1, ATP5F1A, ATP5F1C, ATP5F1D, ATP5IF1, ATP5MC1, ATP5MC3, ATP5ME, ATP5MJ, ATP5MK, ATP5PD, ATP5PF, ATP5PO, ATP6AP2, ATP6V0A1, ATP6V0B, ATP6V1B2, ATP8B2, ATRAID, ATRX, AZIN1, B2M, BACH1, BACH2, BANF1, BANK1, BASP1, BATF, BAX, BAZ1B, BCL10, BCL2, BCL2A1, BCL2L2-PABPN1, BCL6, BCL9L, BEND5, BEX1, BHLHE40, BICD2, BICDL1, BID, BIN1, BIN2, BIRC2, BLK, BLOC1S2, BMP2K, BNIP2, BOD1L1, BOLA2B, BOLA3, BPTF, BRD2, BRD7, BRI3, BRWD1, BSCL2, BSG, BST2, BTG1, BTG2, BTLA, BUB3, BUD31, BZW1, BZW2, CA6, CAB39, CACYBP, CALM1, CALM2, CALM3, CALR, CAMK4, CAND1, CANX, CAP1, CAPG, CAPN1, CAPN2, CAPRIN1, CAPZA1, CAPZA2, CAPZB, CARHSP1, CASP1, CASP12, CAST, CAT, CBLB, CBX3, CBX4, CBX5, CBX6, CCDC107, CCDC12, CCDC186, CCDC50, CCDC6, CCDC85B, CCDC88A, CCND3, CCNG1, CCNG2, CCNI, CCNL1, CCR6, CCSER2, CCT2, CCT3, CCT4, CCT8, CD164, CD19, CD2, CD22, CD2AP, CD37, CD38, CD3D, CD3E, CD3G, CD40, CD40LG, CD44, CD47, CD48, CD52, CD53, CD63, CD69, CD72, CD74, CD79A, CD79B, CD81, CD82, CD83, CD84, CDC123, CDC16, CDC42, CDC42SE2, CDK4, CDK5RAP2, CDK6, CDKN2D, CDV3, CELF1, CEMIP2, CENPC, CENPF, CENPK, CENPX, CEP120, CEP170, CEP295, CEP350, CEP57, CEP70, CEPT1, CFDP1, CFL1, CFLAR, CFP, CHCHD7, CHD3, CHD6, CHD7, CHD9, CHMP2A, CHMP5, CHST12, CHTOP, CIRBP, CKAP5, CKLF, CLEC17A, CLEC2B, CLIC1, CLINT1, CLIP1, CLPTM1, CLPTM1L, CLTA, CLTB, CLTC, CMC1, CMIP, CMTM6, CNDP2, CNIH1, CNIH4, CNOT1, CNOT8, CNPPD1, CNPY3, CNR2, CNTRL, COA1, COMMD4, COMMD8, COMT, COPB1, COPE, COPS3, COPS5, COPS8, COPZ1, CORO1B, COTL1, COX14, COX20, COX4I1, COX5A, COX6B1, COX6C, COX7A1, COX7B, COX8A, COXFA4, CPEB4, CPNE3, CPSF6, CPT1A, CR1, CR2, CREM, CRYBG1, CSDE1, CSE1L, CSK, CSNK1A1, CSNK1D, CSNK1G3, CSNK2A1, CSNK2B, CSTB, CTBP1, CTCF, CTLA4, CTSA, CTSB, CTSC, CTSD, CTSH, CTSS, CTSW, CUL3, CWC15, CXCR4, CXCR5, CYB5A, CYB5R3, CYBA, CYBB, CYC1, CYFIP2, CYRIB, CYSLTR1, CYTH1, DARS1, DAXX, DAZAP1, DBF4, DBI, DBNL, DCAF8, DCPS, DCTN3, DCTPP1, DDIT3, DDIT4, DDRGK1, DDX17, DDX21, DDX39A, DDX3X, DDX3Y, DDX42, DDX5, DDX60L, DEK, DENND4A, DENR, DERL2, DGKD, DGKZ, DHDDS, DHRS7, DHX9, DIAPH1, DLGAP4, DMAC1, DMXL1, DNAJA1, DNAJB1, DNAJB6, DNAJC1, DNAJC15, DNAJC19, DNAJC25, DNAJC8, DNAJC9, DNM2, DNMT1, DOCK10, DOCK2, DOK1, DOK2, DPEP2, DPM2, DPP4, DPY30, DRAP1, DST, DSTN, DUSP22, DYNC1H1, DYNC1I2, DYNC1LI1, DYNC1LI2, DYNLL1, DYNLRB1, DYNLT1, EAF2, ECHDC1, ECHS1, ECPAS, EDF1, EED, EEF1B2, EEF1E1, EEF1G, EEF2, EHBP1, EIF1B, EIF2AK3, EIF2S2, EIF3A, EIF3D, EIF3E, EIF3G, EIF3H, EIF3J, EIF3K, EIF3L, EIF4A1, EIF4A3, EIF4E2, EIF4G2, EIF4G3, EIF4H, EIF5, ELAVL1, ELF1, ELK3, ELMO1, ELOB, ELOC, EMC6, EMC7, EML4, EMP3, ENY2, EPB41, EPN1, EPRS1, EPS15, ERCC1, ERGIC2, ERGIC3, ERH, ERN1, ERO1A, ERO1B, ERP44, ESCO1, ESD, ESYT1, ESYT2, ETFB, ETHE1, ETS1, ETS2, ETV3, EVI2B, EVL, EXOC5, EZH2, EZR, FAH, FAIM, FAM107B, FAM111A, FAM120A, FAM3C, FAM53B, FAM76B, FAS, FBL, FBXL3, FBXO11, FBXO31, FBXO34, FBXW11, FBXW5, FCGRT, FCHO1, FCHSD2, FCRL1, FCRLA, FDFT1, FERMT3, FGD6, FGFR1OP2, FIS1, FKBP2, FKBP5, FLNA, FLOT1, FLT3LG, FMC1-LUC7L2, FMNL1, FNBP1, FNBP1L, FNTB, FOS, FOSB, FOXN2, FOXO1, FOXRED1, FTH1, FTL, FUBP1, FUCA1, FUOM, FUS, FXR1, FYB1, FYN, FYTTD1, G3BP1, GADD45B, GAK, GALNT6, GALNT7, GAPDH, GATD3, GDI1, GDI2, GGA2, GGNBP2, GHITM, GIMAP4, GIMAP6, GIMAP7, GIMAP8, GINM1, GLCCI1, GLIPR2, GLRX, GLRX3, GLS, GLTP, GMFG, GMPS, GNA13, GNAS, GNB1, GNB2, GNG5, GNS, GOLGA4, GOLGB1, GOLPH3, GORASP2, GPBP1, GPR174, GPR183, GPR65, GPRIN3, GPX4, GRAMD1A, GRB2, GRHPR, GRN, GRSF1, GSPT1, GSTP1, GTF2A2, GTF2E2, GTF2H5, GTF2I, GTF3A, GTPBP1, GTPBP8, GZMM, H1-3, H1-4, H2AC20, H2AC6, H2AJ, H2AZ1, H2AZ2, HADH, HAGH, HAT1, HAUS2, HBS1L, HCLS1, HCST, HDAC7, HDGF, HDLBP, HELLS, HELZ2, HERC2, HERPUD1, HHEX, HIF1A, HINT1, HINT2, HIP1R, HIPK3, HIVEP1, HIVEP2, HLA-DQA1, HM13, HMCES, HMGA1, HMGB1, HMGN3, HNRNPA2B1, HNRNPA3, HNRNPAB, HNRNPC, HNRNPF, HNRNPH2, HNRNPL, HNRNPM, HNRNPR, HNRNPU, HOOK3, HP1BP3, HSBP1, HSBP1L1, HSD17B10, HSD17B11, HSP90AB1, HSP90B1, HSPA4, HSPA5, HSPA8, HSPD1, HSPE1, HSPH1, HVCN1, HYI, HYPK, IBTK, ICAM2, ICAM3, ICOS, ID2, ID3, IDH2, IDH3G, IFI16, IFI27L2, IFI30, IFI35, IFIH1, IFNAR1, IFNGR1, IGFLR1, IKZF3, IL21R, IL2RB, IL4R, IL6ST, IL7R, ILF2, ILF3, ILK, IMMP1L, INKA1, INPP4B, INPP5D, IQGAP1, IQGAP2, IQSEC1, IRAG2, IRF1, IRF2, IRF4, IRF8, IRF9, ISCA1, ISCU, ISG20, ITCH, ITGA4, ITGA6, ITGAE, ITGAL, ITGB1, ITGB2, ITGB7, ITK, ITM2A, ITM2B, ITPR1, ITPR2, ITPRID2, ITSN2, IVNS1ABP, JAK1, JAK2, JARID2, JMJD1C, JOSD1, JPT1, JTB, JUNB, KAT6A, KAT6B, KCNA3, KDELR1, KDELR2, KDM1A, KDM2B, KDM4B, KGD4, KIAA0040, KIF20B, KIF2A, KIF5B, KLF6, KLHL6, KMT2C, KMT5A, KPNA4, KPNB1, KRR1, KRT10, KRTCAP2, L3MBTL3, LACTB, LAIR1, LAMP1, LAMTOR1, LAMTOR2, LAMTOR3, LAMTOR4, LAP3, LAPTM4A, LAPTM5, LARP7, LASP1, LBH, LBR, LCK, LCP1, LDHA, LEF1, LENG8, LFNG, LGALS1, LGALS3, LIMD2, LIMS1, LMAN2, LMBRD1, LMO2, LNPEP, LPCAT1, LPGAT1, LPXN, LRRC8C, LRRFIP2, LRRK2, LSM10, LSM2, LSM3, LSM4, LSM7, LSM8, LSP1, LST1, LTAP1, LTB, LUC7L3, LYAR, LYN, LYST, MACF1, MACROH2A1, MAGOH, MAN2A1, MANF, MAP1LC3B, MAP2K1, MAP2K4, MAP3K1, MAP3K14, MAP3K8, MAP4, MAP4K1, MAP4K4, MAP7D3, MAPKAPK2, MARCKS, MARCKSL1, MARF1, MBD2, MBD3, MBD4, MBNL1, MCTS1, MDH1, MDH2, MDM2, MED13, MED13L, MED4, MEF2A, MEF2C, MEF2D, MESD, METAP2, MFSD1, MGAT1, MGMT, MGST3, MID1IP1, MIF, MINK1, MIS18BP1, MKKS, MKNK2, MLEC, MLF2, MLLT3, MMD, MORF4L1, MPST, MPZL1, MRPL13, MRPL17, MRPL22, MRPL23, MRPL4, MRPL41, MRPL51, MRPL57, MRPS14, MRPS18C, MRPS33, MRPS34, MRTFA, MS4A1, MSH6, MSL2, MSN, MT-ATP6, MT-ATP8, MT-CO1, MT-CO2, MT-CO3, MT-CYB, MT-ND1, MT-ND2, MT-ND3, MT-ND4, MT-ND4L, MT-ND5, MT-ND6, MT1M, MTCH1, MTCH2, MTDH, MTF2, MTIF2, MTPN, MVB12A, MVP, MYADM, MYC, MYCBP2, MYDGF, MYH9, MYL12A, MYL12B, MYL6, MYLIP, MYO1G, MYO6, MYO9B, MZB1, MZT2B, N4BP2L2, NAA10, NAA38, NAAA, NABP1, NADK, NAGK, NAMPT, NANS, NAPA, NARF, NARS2, NAXE, NBEAL1, NBN, NCF1, NCF4, NCKAP1L, NCOA1, NCOA3, NCOA4, NCOA7, NCOR1, NDFIP1, NDUFA12, NDUFA8, NDUFA9, NDUFAB1, NDUFAF3, NDUFB10, NDUFB2, NDUFB4, NDUFB6, NDUFB8, NDUFB9, NDUFC2, NDUFS2, NDUFS3, NDUFS6, NDUFS7, NDUFS8, NDUFV3, NEDD4, NEDD8, NEDD9, NEK7, NF1, NFAT5, NFE2L1, NFE2L2, NFKB1, NFKB2, NFKBIA, NFKBIZ, NFYB, NGLY1, NHERF1, NIFK, NIN, NIPBL, NME1, NMT1, NNT, NOL7, NOLC1, NONO, NOP53, NOP56, NOP58, NPM3, NR3C1, NR4A1, NR4A2, NRIP1, NSA2, NSD2, NSD3, NSUN2, NT5C, NT5C2, NT5C3A, NUB1, NUCB2, NUCKS1, NUCLEOLIN, NUDC, NUDT1, NUDT22, NUP153, NXF1, OAS2, OAZ1, ODC1, OFD1, OGA, OLA1, OPTN, ORAI1, OS9, OSBPL11, OSBPL8, OST4, OSTF1, OTUD5, OXCT1, OXR1, P4HB, PABPC1, PABPC4, PACSIN2, PAFAH1B1, PAIP1, PAIP2, PAK2, PAPOLA, PAPSS1, PARP1, PARP14, PARP4, PARVB, PAX5, PBRM1, PBXIP1, PCDHGC5, PCED1B, PCMTD2, PCNA, PCNT, PDCD10, PDCD4, PDCD5, PDE3B, PDE4B, PDE7A, PDGFRA, PDIA3, PDIA4, PDIA6, PDLIM2, PDLIM5, PDRG1, PDS5A, PDS5B, PDZD11, PEBP1, PECAM1, PEDS1, PET100, PFDN2, PFDN4, PFDN5, PFDN6, PFKL, PFN1, PGD, PHF11, PHF21A, PHF6, PHIP, PHPT1, PI4K2B, PIAS1, PIBF1, PICALM, PIGF, PIGS, PIK3AP1, PIK3CG, PIK3R1, PIKFYVE, PIN1, PIP4K2A, PITHD1, PLAAT3, PLAAT4, PLAC8, PLCB2, PLCXD1, PLEC, PLEK, PLEKHA2, PLEKHF2, PLEKHG1, PLEKHO1, PLP2, PLXNB2, PMEPA1, PMVK, PNISR, PNRC1, PNRC2, POC1B, POGZ, POLD1, POLE3, POLE4, POLR2A, POLR2B, POLR2E, POLR2G, POLR2I, POMP, POU2F1, PPFIBP2, PPIB, PPIL4, PPM1G, PPP1R12A, PPP1R15A, PPP1R15B, PPP1R18, PPP1R9B, PPP2R5E, PPP3CA, PPP4C, PPP4R2, PPP6R1, PPT1, PRDM2, PRDX3, PRDX5, PRDX6, PREX1, PRKACB, PRKD3, PRKDC, PRMT2, PRNP, PRPF40A, PRPF6, PRR13, PRRC2A, PRRC2C, PSAP, PSIP1, PSMA1, PSMA2, PSMA3, PSMA4, PSMA5, PSMA6, PSMA7, PSMB1, PSMB2, PSMB3, PSMB4, PSMB5, PSMB6, PSMB8, PSMB9, PSMC3, PSMD1, PSMD12, PSMD13, PSMD14, PSMD2, PSMD8, PSME1, PSME2, PSTPIP1, PTBP1, PTBP3, PTEN, PTGER4, PTGES3, PTK2B, PTP4A1, PTP4A2, PTPMT1, PTPN1, PTPN12, PTPN22, PTPN4, PTPN6, PTPRC, PTPRCAP, PTRHD1, PTTG1IP, PVRIG, PWWP2A, PXK, PYCARD, PYHIN1, RAB10, RAB21, RAB27A, RAB2A, RAB35, RAB37, RAB5C, RAB8A, RAB8B, RAB9A, RABAC1, RABEP1, RABGAP1L, RABL6, RAD17, RAD21, RAD23A, RAD23B, RALA, RALGPS2, RAN, RANBP1, RANBP2, RAP1A, RAP1B, RAP1GDS1, RAPGEF2, RASGEF1B, RASGRF2, RASGRP1, RASSF1, RASSF3, RB1, RBBP4, RBBP7, RBIS, RBM17, RBM38, RBM39, RBM8A, RBPJ, RCAN3, RCC2, RCSD1, RDH5, REL, RELL1, REPIN1, RER1, RERE, REV3L, REXO2, RFLNB, RFTN1, RGL2, RGS1, RGS10, RGS19, RHOA, RHOG, RIOK3, RIPOR2, RMND5A, RNASE4, RNASE6, RNASEH2B, RNASEH2C, RNASET2, RNF11, RNF111, RNF114, RNF115, RNF13, RNF167, RNF7, RNH1, RNMT, RNPEPL1, RO60, ROCK1, ROMO1, RP9, RPA3, RPAP3, RPL10A, RPL12, RPL15, RPL22, RPL22L1, RPL23, RPL24, RPL27, RPL27A, RPL28, RPL29, RPL32, RPL7, RPL8, RPL9, RPLP1, RPN1, RPN2, RPS12, RPS13, RPS14, RPS15, RPS16, RPS17, RPS19BP1, RPS2, RPS20, RPS21, RPS24, RPS27A, RPS27L, RPS28, RPS29, RPS3, RPS4X, RPS4Y1, RPS5, RPS6, RPS6KA1, RPS9, RRAS2, RRBP1, RREB1, RRM1, RRM2B, RSBN1L, RSL24D1, RSRC2, RTF2, RTN3, RTN4, RTRAF, RUFY1, RUFY3, RUNX1, RUNX3, RUVBL1, S100A10, S100A11, S100A4, S100A6, SAE1, SAMD1, SAMD9, SAMD9L, SAMHD1, SAMSN1, SAP18, SAP30BP, SASH3, SAT1, SAT2, SATB1, SCAMP2, SCAMP3, SCAND1, SCARB2, SCML4, SCP2, SDCBP, SDCCAG8, SDF2L1, SDF4, SDHB, SEC11A, SEC11C, SEC13, SEC14L1, SEC24B, SEC31A, SEC61B, SEC63, SECISBP2, SEL1L3, SELENOM, SELENOS, SELL, SEMA4D, SENP6, SENP7, SERBP1, SERP1, SERPINA1, SERPINB1, SERPINB9, SERTAD2, SESN1, SESN3, SF3A1, SF3B1, SF3B2, SF3B6, SFPQ, SFT2D1, SGK3, SGPL1, SH2B3, SH3BGRL, SH3BGRL3, SH3BP1, SH3BP5, SH3GLB1, SH3KBP1, SIAH2, SIGIRR, SIK3, SIPA1, SIRPG, SIT1, SIVA1, SKAP2, SKIC3, SKIL, SKP1, SLC20A1, SLC25A24, SLC25A3, SLC25A37, SLC25A4, SLC25A5, SLC25A6, SLC38A1, SLC39A3, SLC39A6, SLC44A2, SLC4A7, SLC66A2, SLC9A9, SLCO3A1, SLFN5, SLIRP, SLK, SMAP2, SMARCA4, SMARCA5, SMARCB1, SMARCC1, SMARCE1, SMC1A, SMC3, SMC4, SMC6, SMCHD1, SMCO4, SMDT1, SMG1, SMIM14, SMIM19, SMNDC1, SNAP23, SND1, SNF8, SNN, SNRK, SNRNP25, SNRPA, SNRPA1, SNRPB, SNRPB2, SNRPD2, SNRPD3, SNRPE, SNU13, SNURF, SNX1, SNX14, SNX2, SNX29, SNX3, SNX5, SNX6, SNX9, SOCS1, SOD2, SON, SORL1, SP100, SP110, SPAG7, SPCS1, SPCS2, SPCS3, SPEN, SPG11, SPG21, SPI1, SPOCK2, SPOP, SPPL2A, SPRING1, SPTAN1, SPTBN1, SPTLC2, SQSTM1, SREBF2, SRGN, SRI, SRP14, SRP54, SRP9, SRPRA, SRRM1, SRSF3, SRSF7, SS18L2, SSBP1, SSBP2, SSR2, SSR4, SSRP1, STAG2, STAMBPL1, STAP1, STAT1, STAT2, STAT3, STAT4, STAT5A, STAT6, STIM2, STK17A, STK24, STK26, STK38, STK39, STK4, STK40, STMN1, STT3A, STT3B, STX4, STX7, SUB1, SUCLG1, SUGP2, SUGT1, SUMO1, SUMO2, SUPT16H, SUPT4H1, SUPT5H, SURF4, SUZ12, SVBP, SVIP, SWAP70, SYK, SYNCRIP, SYNE1, SYNE2, SYNGR2, SYNRG, SYPL1, SYTL2, SZRD1, TAB2, TACC1, TACC3, TAF10, TAF15, TAF9, TAGAP, TAGLN2, TALDO1, TANK, TAOK3, TARS1, TASOR, TASOR2, TBC1D1, TBC1D14, TBC1D24, TBC1D2B, TBC1D4, TCEA1, TCF25, TCF3, TCF4, TCF7, TCP1, TENT4B, TENT5C, TERF2, TES, TESC, TFCP2, TFDP1, TFEB, TFRC, TGFB1, TGFBR2, TGIF1, TGIF2, THRAP3, TIA1, TIAM1, TIMM13, TIMM8A, TIMP1, TKT, TLE3, TLE4, TLK1, TLK2, TLN1, TLR10, TM9SF2, TM9SF3, TMA7, TMBIM4, TMBIM6, TMCO1, TMED10, TMED2, TMED9, TMEM107, TMEM109, TMEM131, TMEM131L, TMEM147, TMEM14B, TMEM154, TMEM167A, TMEM208, TMEM219, TMEM243, TMEM256, TMEM258, TMEM273, TMEM50A, TMEM59, TMEM87B, TMEM9B, TMPO, TNFAIP3, TNFAIP8, TNFRSF14, TNFRSF25, TNFSF13, TNFSF8, TNIK, TNIP2, TNPO1, TOB1, TOMM22, TOP1, TOP2B, TOPBP1, TOX, TP53I13, TPM3, TPM4, TPP2, TPR, TPRKB, TPT1, TRA2A, TRA2B, TRABD, TRADD, TRAF1, TRAF5, TRAM1, TRAPPC1, TRAPPC10, TRAPPC6A, TRAPPC8, TREML2, TRIB2, TRIM22, TRIM25, TRIM38, TRIM5, TRIM8, TRIP12, TRNAU1AP, TRPS1, TSC22D3, TSPAN3, TSPAN32, TSPAN33, TSPO, TTC1, TTC39C, TUBA1A, TUBA1B, TUBA4A, TUBB, TUBB4B, TUFM, TUT4, TUT7, TWF2, TXK, TXLNG, TXN, TXNIP, TXNL4A, TXNRD1, TYROBP, U2SURP, UBA1, UBA2, UBA5, UBA6, UBAC2, UBALD2, UBAP2, UBB, UBC, UBE2A, UBE2D2, UBE2D3, UBE2G1, UBE2I, UBE2J1, UBE2K, UBE2L3, UBE2L6, UBE2S, UBL3, UBR5, UBTF, UBXN1, UBXN4, UCP2, UFC1, UGP2, UHMK1, UHRF2, UIMC1, UNC119, UPF3A, UPF3B, UQCC3, UQCRB, UQCRC1, URGCP, USF2, USO1, USP1, USP14, USP48, USP8, UTRN, UVRAG, UXT, VAMP5, VAMP8, VASP, VAV3, VCP, VDAC2, VEGFB, VIM, VOPP1, VPREB3, VPS13B, VPS13C, VPS29, VPS36, VRK1, WAPL, WASHC3, WASHC4, WDFY4, WDR1, WDR48, WDR83OS, WHAMM, WIPF1, WNK1, WTAP, XPO1, XRCC5, XRCC6, YJEFN3, YPEL3, YPEL5, YWHAB, YWHAE, YWHAG, YWHAH, YWHAQ, YWHAZ, ZAP70, ZBED1, ZBTB10, ZBTB18, ZBTB33, ZBTB38, ZC3H13, ZC3H14, ZC3H7A, ZCCHC10, ZEB1, ZEB2, ZFP36, ZFP36L1, ZFP36L2, ZFP90, ZFR, ZFYVE16, ZMPSTE24, ZNF106, ZNF146, ZNF207, ZNF22, ZNF281, ZNF292, ZNF318, ZNF395, ZNF451, ZNF581, ZNF609, ZNF706, ZNF708, ZNHIT1, ZNRD2, ZYX
Column: 42003_2022_4216_MOESM8_ESM.xlsx-RNA-feature
Caption: for each of the 141 unique clusters identified across the four datasets (Supplementary Data 3–**6**)  Supplementary Data 6

Genes (249): ABCB1, ABCG2, ACE, ACKR3, ADAM10, ADGRG1, ALCAM, ALPL, ANPEP, APCDD1, ATP1B3, B3GAT1, BSG, BST2, BTLA, C5AR1, CCR1, CCR10, CCR2, CCR3, CCR4, CCR5, CCR6, CCR7, CCRL2, CD109, CD14, CD151, CD160, CD163, CD164, CD180, CD19, CD2, CD200, CD200R1, CD207, CD209, CD22, CD226, CD24, CD27, CD274, CD276, CD28, CD33, CD34, CD36, CD38, CD4, CD40, CD40LG, CD44, CD46, CD47, CD48, CD5, CD52, CD55, CD58, CD59, CD6, CD63, CD69, CD7, CD70, CD74, CD80, CD81, CD82, CD83, CD84, CD86, CD9, CD93, CD96, CD99, CDCP1, CDH1, CDH2, CDH5, CEACAM8, CLEC10A, CLEC12A, CLEC4A, CLEC4C, CLEC4D, CLEC7A, CLEC9A, CR1, CR2, CRLF2, CRTAM, CSF1R, CSF2RA, CSF2RB, CSF3R, CX3CR1, CXCL16, CXCR1, CXCR3, CXCR4, CXCR5, CXCR6, DLL1, DLL4, DPP4, EGFR, ENPP3, ENTPD1, ERBB2, F3, FAS, FASLG, FCAR, FCER2, FCGR1A, FCRL5, FGFR4, FLT3, FLT4, FOLH1, FPR3, FUT4, FZD4, GPR19, GPR83, HAVCR1, HAVCR2, HLA-E, ICAM1, ICAM2, ICAM3, ICOS, ICOSLG, IFNGR1, IFNLR1, IGF1R, IGLL1, IL10RA, IL15RA, IL17RA, IL18R1, IL21R, IL2RB, IL2RG, IL3RA, IL4R, IL6R, IL6ST, IL7R, IL9R, INSR, ITGA1, ITGA2B, ITGA5, ITGA6, ITGAE, ITGAV, ITGB1, ITGB2, ITGB3, ITGB4, KDR, KIT, KLRB1, KLRD1, KLRF1, KLRG1, KLRK1, LAMP1, LAMP2, LILRA5, LY6G6D, LY9, MCAM, MERTK, MME, MRC1, MRGPRX2, MSC, MUC1, MUC13, NCR1, NCR2, NCR3, NECTIN1, NECTIN2, NGFR, NPC1, NRP1, NT5E, PDCD1, PECAM1, PGAP6, PLAUR, PROM1, PTGDR2, PTPRC, PTPRJ, PVR, ROR1, SCARB1, SDC1, SELE, SELL, SELP, SELPLG, SEMA4D, SIGLEC1, SIGLEC5, SIGLEC7, SLAMF1, SLAMF6, SLAMF7, SLC44A1, SPN, SUSD2, TACSTD2, TFRC, THBD, THY1, TLR10, TLR2, TLR4, TM4SF20, TNFRSF10A, TNFRSF10B, TNFRSF10C, TNFRSF12A, TNFRSF13B, TNFRSF13C, TNFRSF14, TNFRSF17, TNFRSF1B, TNFRSF25, TNFRSF4, TNFRSF8, TNFRSF9, TNFSF11, TNFSF14, TNFSF4, TREM1, TREML2, TSPAN7, VCAM1, VPREB1, VTCN1, XCR1
Column: 42003_2022_4216_MOESM3_ESM.xlsx-Supplemental_Table_1-Marker
Caption: were able to identify anti-human antibody clones that cross-reacted with NHP surface proteins (Fig. **1**)  Supplementary Data 1

Paper: PMC9770566
